Paper: PMC6712801
Gene lists read by software from the paper's tables and supplementary files (Rummagene). Names were converted to human gene symbols, whatever the organism studied; row order is not kept.

Column: 12967_2019_2041_MOESM1_ESM.docx-0-GENE
Caption: II:3, with a ≥ 20× average coverage of 88.7% of the target regions, identified 72,5**1**  Additional file 1: Table S1. Relevant mutations obtained by whole-exome sequencing of subject II: 3
Genes (5): SYNE1 SPTBN2 TWNK ATM GALC

Column: 12967_2019_Article_2041.nxml--Genetic_type
Caption: methods. Microsatellite markers flanking the genes involved in PRLTS were chosen from the literature [**2**]  Microsatellite markers that map close to the genes involved in PRLTSHSD17B4HARS2CLPPLARS2TWNKERAL1
Genes (6): HARS2 ERAL1 TWNK HSD17B4 CLPP LARS2
